Paper: PMC6442683
Gene lists read by software from the paper's tables and supplementary files (Rummagene). Names were converted to human gene symbols, whatever the organism studied; row order is not kept.

Column: v1.xml-Table_1-Gene_or_copy_number_variant
Genes (25): ANK3, ARHGEF6, CACNA1C, CACNB4, CACNG2, CAMK2A, CAMK2B, CASK, CNTNAP2, DLG4, DLGAP1, DSCAM, GRIA1, GRIN2A, GRIN2B, KALRN, NF1, NLGN3, NRXN1, OPHN1, PCDH10, PRRT2, SHANK3, SYNGAP1, TRIO
